Paper: PMC12557609
Source: Rummagene, which extracts columns of genes from supplementary tables. Genes are given as human symbols even where the study used another organism, and not in the table's order.

Column: mmc1.pdf-41-GCLM
Genes (29): AKR1C3 PRF1 IRF1 CXCR6 PIR GCLC GZMA CTLA4 NKG7 ABCB6 TIGIT HLA-DRA TXNRD1 FECH IL2RG SRXN1 HAVCR2 CCR5 PRDX1 PDCD1LG2 ME1 GSR TBX21 TKT CCL5 PANX2 SLC7A11 PTPRC NQO1

Column: mmc1.pdf-44-Pearson_R
Genes (10): GCLM TXN GSR SLC7A11 ME1 PRDX1 CD274 NQO1 AKR1C3 TXNRD1

Column: mmc1.pdf-45-Pearson_R
Genes (10): GCLM NQO1 PRDX1 AKR1C3 ME1 GCLC CD274 GSR TXN TXNRD1

Column: mmc1.pdf-54-Gene
Genes (32): AKR1B10 UGDH PTGR1 SLC5A11 FBXW10 HMOX1 HCAR2 NR0B1 PANX2 TMEM64 SLC26A1 HCAR3 CYP4F11 G6PD GPAT3 TXNRD1 TNPO1 ALDH3A1 AKR1C1 TIMP4 AMBP SLC7A11 GCLM F2RL2 TRIM16 NFE2L2 SRXN1 CPLX2 AKR1B15 OSGIN1 NECAB2 SLCO2B1

Column: mmc1.pdf-54-Gene_2
Genes (33): SRGN FTL TSPAN7 FTH1 FOSL1 RESF1 TXN RRAS2 ANP32B AKR1C2 ABCA1 HMX1 RHOT1 CA8 LEO1 LRIG1 KPNA3 NQO1 CDK5R2 GCLC CLDN12 COMMD2 CEBPZ ABCC2 COQ8A CYP4F3 IGFN1 NPM1 TOR1B FBXW10B TNIP3 KRTAP4-1 CBFB
